Source: Rummagene, which extracts columns of genes from supplementary tables. Genes are given as human symbols even where the study used another organism, and not in the table's order.

Genes (359): ABCA2 ABCC1 ABCF2 ABCG1 ACACB ACOX3 ADARB1 ADGRL1 ADGRV1 ADIPOR2 AFF3 AGO4 AHI1 AKT1S1 ANAPC4 ANKRD11 ANKS1A ANO1 AP3B1 APPBP2 ARHGAP17 ARHGAP40 ARHGEF16 ARHGEF18 ARHGEF19 ARL6IP1 ASAH1 ASAP1 ASAP3 ATP2C2 AUH AXL B9D1 BANF1 BCAS3 BCKDK BEX5 BLTP1 BMP5 BORCS7 BRAT1 BRF1 BTAF1 C3orf52 CA5B CAPN9 CARMIL1 CBLC CCDC107 CCDC178 CCDC88A CCDC88C CCHCR1 CCL22 CCNT2 CCT6A CDK10 CDK8 CEP19 CEP43 CGN CHD8 CHEK2 CLN3 CLPX CNOT6L COBL COL7A1 COQ8A CORO7 CPAMD8 CRTC2 CSNK1G1 CSPP1 CTDSPL2 CTSG CTTN DEDD DENND5A DENND6A DGKD DNAJC13 DOC2B DOCK6 DOCK8 DOCK9 DPH6 DPP4 DRC3 DROSHA DTNA DUS1L DYRK1A EDEM3 EDRF1 EEF1D EHBP1 EHMT2 EIF4A1 ELP5 ENG ENO1 EPB41L1 EPHX1 EPN2 EPS8L1 ERI2 EVI5 EXOC2 EXOSC10 F10 F2RL3 FAM234A FLNC FNTA FRMD4A FTO FUT8 GAK GCDH GCLC GCN1 GLYR1 GRAMD4 GRIPAP1 GUK1 HAS1 HDAC5 HDHD2 HEATR5A HELZ HEPH HOXC10 HPS1 HSCB HSDL2 HSPG2 IFT54 IFT81 IGF1R IGF2BP2 IGSF9 IL32 ITGA9 ITPR1 ITPR3 JADE3 JAG1 JMJD7-PLA2G4B KATNIP KDM4A KIAA0513 KIAA0753 KIF13A KIF1B KIF3A KIZ KMT2E LAMA2 LARP1 LARP1B LDB2 LMO7 LPCAT2 LPCAT4 LPP LRBA LRRC28 LRRC45 LRRK2 LYPD6B MAGI1 MAN2A2 MAP3K2 MAPK8IP3 MCF2L MED12 MED14 MED6 MEF2D MEIS2 METTL17 METTL22 MGA MGLL MGST2 MID2 MIPEP MLH1 MPDZ MRPL35 MRPL55 MS4A4A MSH5 MSI2 MTOR MYCBP2 MYH10 MYO9A MYO9B NBEAL1 NBPF3 NCAPG2 NCOA6 NCOR1 NDUFS7 NELL2 NFIA NIN NISCH NMRK1 NRG2 NTRK3 P2RY10 PABPC1L PALD1 PARM1 PARP16 PDE4DIP PDIA3 PDZK1 PEBP1 PER3 PGK1 PGS1 PI4KA PICK1 PIK3C2B PLCB3 PLCG2 PLEKHA6 PLEKHG4 PMM2 POC1B POLI POLR2F POM121 PON3 POT1 PPFIA3 PPIP5K2 PRKDC PRPSAP2 PRRC2C PSMD12 PYROXD2 R3HDM4 RABGAP1L RAP1GAP RAVER1 RBM19 RBM47 RBMS3 REPS1 RERE RFX1 RHBDF1 RIPOR2 RMC1 RNF14 RNPC3 ROBO1 ROGDI RPS24 RPS4X RRAS2 RSRC2 SEC14L1 SEC16B SEMA3D SEMA3E SEMA3F SETD4 SGSM2 SH3BP2 SHROOM1 SIRAL2 SLC25A38 SLC36A4 SLC37A1 SLC4A3 SLTM SMG9 SORBS2 SORCS2 SPACA9 SPAST SPEF2 SPHK2 SPTAN1 STAB1 STK10 STK39 STUB1 SYMPK SYNE1 SYNJ2 SYTL2 SZT2 TAF2 TANC1 TANGO2 TARS2 TBC1D5 TBCD TCEA2 TCF4 TCOF1 TEAD1 TEP1 TESMIN TFAP2A TFPI TIAM1 TJP1 TM2D3 TM7SF2 TMEM126B TMEM131 TMEM63A TMEM71 TNRC18 TRAPPC6B TREX2 TRIT1 TRMT11 TRMT1L TRPM4 TSLIG1 TSR1 TTC27 TTLL12 UBE2D1 UBN1 UBR4 UCHL3 ULK4 USP28 USP3 USP32 USP4 UTP20 UTRN VMO1 VPS11 VPS13D VPS8 WASHC2C WNK2 WWC2 ZBTB48 ZC3H13 ZC3H7A ZCCHC2 ZCCHC4 ZDHHC13 ZFAND2B ZNF185 ZNF45
Column: srep01689-s2.xls-S01_NBS_vs_TNBC_spl-gene
Caption: Supplementary InformationSupplementary Files

Genes (225): ABCC1 ACAD9 ACOX3 ADGRB1 AGO3 AGTPBP1 ALAD ALDH1A1 ANKRD11 ANO1 AP3B1 ARHGAP17 ARHGAP40 ARHGEF19 ASAH1 ASXL1 ATP10A ATP9B ATXN1 AUP1 AURKB BOC BORCS7 CAMK2D CAPRIN2 CARMIL1 CCDC178 CCDC88A CCHCR1 CCL22 CCNK CCNL2 CCT6A CDCA2 CDK13 CEMIP2 CHD8 CNN2 CNOT6 CNOT6L CNTFR COL7A1 CPSF3 CPSF7 CROCC CRTC2 CTBP2 DENND6A DGKD DIP2A DOCK9 DRC11 DUS1L EEIG1 ELN ELP5 EMID1 EMSY ENO1 ENPP2 F2RL3 FAM117B FAM234A FBXW7 FCHO2 FGD3 FGD4 FHIP1A FHL3 FIP1L1 FLCN FRMD4A FUT8 GCN1 GLMP GUK1 HAGH HAUS8 HERPUD2 HGSNAT HSPG2 HTT IGF2BP2 ITCH JAG1 KIAA0513 KIAA1217 KIF13A KIT KIZ KNSTRN LAD1 LARGE1 LGALS7B LHPP LIMK1 LMO7 LPP LRRC28 LRRK2 LY75-CD302 MAP4 MAPK11 MAPK8 MAPK9 MAVS ME3 MED12 MED24 MEF2D MLLT10 MMRN1 MNMIP1 MPRIP MRE11 MRPL35 MRS2 MS4A4A MYEF2 MYH10 MYO18A MYO9A MYO9B MYSM1 NCAPD2 NCBP1 NCOR1 NLK NMRK1 NPHP3 NT5C2 NUBPL ODF2L PACRGL PALS1 PARD3 PARP2 PARP3 PDIA3 PEBP1 PGK1 PICK1 PLCB3 PLCG2 PLK3 POLG PPP1R12B PPP3CB PRKDC PSMD12 PTCD3 PTPRE R3HDM4 RAB3IP RASEF RASSF5 RBFOX2 RBM11 RBM17 RERE RICTOR ROBO1 RPLP0 RPS24 RPS5 RPSA RPTOR RTTN SCAPER SEMA6C SF3A3 SH3BP2 SLC37A1 SLC4A3 SLC6A9 SMG5 SMURF2 SNRPN STING1 STK10 STK11IP SUPT20H SUV39H2 SYNE1 SYNJ2 SYTL1 SZT2 TAF1C TAF1D TAF2 TCERG1 TCF4 TCP11L2 TCTN2 TDRD3 TESC TFAP2A TM2D3 TMEM39B TMEM45B TRAPPC6B TRIT1 TRMT1 TRMT11 TRRAP UBN2 UEVLD ULBP2 USP25 VIRMA VMO1 VPS11 VPS13C VPS36 VPS8 WASHC2C WIPI2 ZC3H7A ZCCHC4 ZER1 ZMYND19 ZNF185 ZNF431 ZNF562 ZSWIM7
Column: srep01689-s2.xls-S02_NBS_vs_Non-TNBC_spl-gene
Caption: Supplementary InformationSupplementary Files

Genes (356): ABI2 ACACA ACCS ACOX3 ACTR5 ADGRA2 ADGRL1 AFAP1L2 AGPAT3 AGTPBP1 AHI1 ALDH1A1 ALG13 ALPK1 ANK3 ANKMY1 ANXA9 AP3B1 APC ARHGAP17 ASAP1 ATG2A ATP10A ATP11B ATP7A AUH AUP1 AXL BABAM2 BICC1 BLTP1 BMP1 BOD1L1 BRAT1 C1orf21 C3orf52 CA4 CAMK2D CAPN11 CAPN13 CAPRIN2 CARMIL1 CASP10 CCDC107 CCDC178 CCDC88C CCHCR1 CCNL2 CCNT2 CDC42BPB CDK13 CDK8 CEACAM19 CELF2 CEMIP2 CEP104 CEP164 CEP78 CHD8 CHEK2 CHERP CHST7 CLASP2 CLIP3 CNN2 CNOT2 COL9A3 COMMD1 COP1 COQ8B CRLF3 CRTC2 CTTN CTTNBP2NL CYB5R4 CYP2R1 DCAF5 DDI2 DDX60L DEF6 DENND5A DENND6A DENND6B DGKD DGUOK DHX9 DICER1 DIMT1 DLG5 DNAJC4 DOCK10 DOCK11 DOCK9 DPAGT1 DROSHA DUS1L EDEM3 EFCAB7 EGFR EIF4A1 ELMO2 ELOC ENO1 ENPP2 EPB41L1 EPB41L4B EPS8L1 ERMARD F2RL3 FAHD2A FBXW7 FCHO2 FGD4 FIP1L1 FMN1 FMNL2 FOCAD FOXJ2 FOXP1 FRA10AC1 FRYL FUT8 FYN GAK GLE1 GLYCTK GNAI1 GPATCH8 HCFC2 HDHD2 HEPH HEXD HMGN1 HPS5 HTT HYKK IFRD2 IFT54 IGF2BP2 IKBKB INPP4B INTS2 INTS3 IRAK4 ITGA9 ITGB6 ITPR1 ITSN2 JAG1 KATNIP KCNQ5 KLHL22 KRI1 KYNU LARP1 LARS1 LCORL LDLRAP1 LEF1 LGR4 LIMK2 LNX1 LPP LRRC1 LRRC28 LTN1 LY6K LYRM9 MACROD1 MACROD2 MADD MAGI1 MALT1 MAMDC2 MAP2K2 MAP4 MAP4K3 MAPK8 MARK2 MAT2A MBD5 MBOAT1 MCM5 MDN1 MEF2C MEF2D MELK METTL22 MGRN1 MICALL2 MKRN1 MLKL MLLT10 MLXIP MPDZ MPND MRPL24 MTF1 MTHFSD MYCBP2 MYEF2 MYO18A MYO9A NBAS NCOA6 NCOA7 NCOR2 NF2 NFIB NFXL1 NMRK1 NOTCH3 NPHP3 NR4A1 NRP2 NT5C2 NVL OCRL PACRGL PARD3 PARM1 PARP3 PATJ PCGF5 PCP2 PDE1A PDIA3 PDPR PEX1 PGBD1 PGK1 PHACTR2 PHF12 PHF14 PHLDB2 PIEZO1 PIKFYVE PIP5K1B PKP4 PLXNA1 PPIP5K2 PPL PPP1R12A PRKDC PSIP1 PSMD12 PTOV1 PTPN13 PTPRE PTPRG PUS7 R3HDM4 RABGGTA RAPGEF6 RBM17 RBM41 RC3H2 REEP4 REV3L RGL1 RGS19 RNF14 RNF216 RPL21 RPS24 RPS4X RSAD1 RSRC2 RTTN SCUBE2 SDCCAG8 SEMA3B SF3A3 SFI1 SFPQ SGIP1 SH3BP2 SIRAL2 SLC35F2 SLC38A12 SLC4A3 SLC9A1 SMG9 SMYD1 SNX29 SORBS2 SORL1 SP110 SPATA6 SPOPL SPOUT1 SPTAN1 STAC STK10 STXBP3 SUSD4 SYNE1 SYNE2 SYTL2 SZT2 TAF1A TAF2 TANC2 TANK TBC1D22A TCEAL7 TCF12 TCP1 TEP1 TFAP2A THOC2 TLK1 TMEM117 TMEM131 TMEM39B TNFSF12-TNFSF13 TPD52L1 TRAF5 TRAPPC10 TRIM24 TRMT1L TRRAP TSC1 TTC21B TYK2 UBE2E2 UBE4B UBR4 UHRF2 UNC119 UPF3B USP14 USP25 USP48 UTRN VPS13A VPS13C VPS36 WDR5 WDR7 WRAP73 YAP1 YBX3 ZBTB34 ZBTB41 ZC3H7A ZFYVE26 ZMYM6 ZMYND19 ZNF528 ZNF544 ZNF609 ZNF714 ZNF83 ZP3 ZW10
Column: srep01689-s2.xls-S03_NBS_vs_HER2_spl-gene
Caption: Supplementary InformationSupplementary Files

Genes (230): ABCA2 ABCF2 ABCG1 ACACB ADARB1 ADGRV1 ADIPOR2 AFF3 AGO4 AKT1S1 ANAPC4 ANKS1A APPBP2 ARHGEF16 ARHGEF18 ARL6IP1 ASAP3 ATP2C2 B9D1 BANF1 BCAS3 BCKDK BEX5 BMP5 BRF1 BTAF1 CA5B CAPN9 CBLC CDK10 CEP19 CEP43 CGN CLN3 CLPX COBL COQ8A CORO7 CPAMD8 CSNK1G1 CSPP1 CTDSPL2 CTSG DEDD DNAJC13 DOC2B DOCK6 DOCK8 DPH6 DPP4 DRC3 DTNA DYRK1A EDRF1 EEF1D EHBP1 EHMT2 ENG EPHX1 EPN2 ERI2 EVI5 EXOC2 EXOSC10 F10 FLNC FNTA FTO GALNT4 GCDH GCLC GLYR1 GRAMD4 GRIPAP1 HAS1 HDAC5 HEATR5A HELZ HOXC10 HPS1 HSCB HSDL2 IFT81 IGF1R IGSF9 IL32 ITPR3 JADE3 JMJD7-PLA2G4B KDM4A KIAA0753 KIF1B KIF3A KMT2E LAMA2 LARP1B LDB2 LPCAT2 LPCAT4 LRBA LRRC45 LYPD6B MAN2A2 MAP3K2 MAPK8IP3 MCF2L MED14 MED6 MEIS2 METTL17 MGA MGLL MGST2 MID2 MIPEP MLH1 MRPL55 MRPS17 MSH5 MSI2 MTOR NBEAL1 NBPF3 NCAPG2 NDUFS7 NELL2 NFIA NIN NISCH NRG2 NTRK3 P2RY10 PABPC1L PALD1 PARP16 PDE4DIP PDZK1 PER3 PGS1 PI4KA PIK3C2B PLEKHA6 PLEKHG4 PMM2 POC1B POLI POLR2F POM121 PON3 POT1 PPFIA3 PRPSAP2 PRRC2C PYROXD2 RABGAP1L RAP1GAP RAVER1 RBM19 RBM47 RBMS3 REPS1 RFX1 RHBDF1 RIPOR2 RMC1 RNPC3 ROGDI RRAS2 SEC16B SEMA3D SEMA3E SEMA3F SENP3 SETD4 SGSM2 SHROOM1 SLC25A38 SLC36A4 SLTM SORCS2 SPACA9 SPAST SPEF2 SPHK2 STAB1 STK39 STUB1 SYMPK TANC1 TANGO2 TARS2 TBC1D5 TBCD TCEA2 TCOF1 TEAD1 TESMIN TFPI TIAM1 TJP1 TM7SF2 TMEM126B TMEM63A TMEM71 TNFSF13 TNRC18 TREX2 TRPM4 TSLIG1 TSR1 TTC27 TTLL12 UBE2D1 UBN1 UCHL3 ULK4 USP28 USP3 USP32 USP4 UTP20 VPS13D WNK2 WWC2 ZBTB48 ZC3H13 ZCCHC2 ZDHHC13 ZFAND2B ZNF45
Column: srep01689-s2.xls-S04_Venn_NBS_comparisions-TNBC_unique
Caption: Supplementary InformationSupplementary Files

Genes (243): ABI2 ACACA ACCS ACTR5 ADGRA2 AFAP1L2 AGPAT3 ALG13 ALPK1 ANK3 ANKMY1 ANXA9 APC ARFGAP2 ATG2A ATP11B ATP7A BABAM2 BICC1 BMP1 BOD1L1 C1orf21 CA4 CAPN11 CAPN13 CASP10 CDC42BPB CEACAM19 CELF2 CEP104 CEP164 CEP78 CHERP CHST7 CLASP2 CLIP3 CNOT2 COL9A3 COMMD1 COP1 COQ8B CRLF3 CTTNBP2NL CYB5R4 CYP2R1 DCAF5 DDI2 DDX60L DEF6 DENND6B DGUOK DHX9 DICER1 DIMT1 DLG5 DNAJC4 DOCK10 DOCK11 DPAGT1 EFCAB7 EGFR ELMO2 ELOC EPB41L4B ERMARD FAHD2A FMN1 FMNL2 FOCAD FOXJ2 FOXP1 FRA10AC1 FRYL FYN GLE1 GLYCTK GNAI1 GPATCH8 HCFC2 HEXD HMGN1 HPS5 HYKK IFRD2 IKBKB INPP4B INTS2 INTS3 IRAK4 ITGB6 ITSN2 KCNQ5 KLHL22 KRI1 KYNU LARS1 LCORL LDLRAP1 LEF1 LGR4 LIMK2 LNX1 LRRC1 LRRC23 LTN1 LY6K LYRM9 MACROD1 MACROD2 MADD MALT1 MAMDC2 MAP2K2 MAP4K3 MARK2 MAT2A MBD5 MBOAT1 MCM5 MDN1 MEF2C MELK MGRN1 MICALL2 MKRN1 MLKL MLXIP MPND MRPL24 MTF1 MTHFSD NBAS NCOA7 NCOR2 NF2 NFIB NFXL1 NOTCH3 NR4A1 NRP2 NVL OCRL PACSIN3 PATJ PCGF5 PCP2 PDE1A PDPR PEX1 PGBD1 PHACTR2 PHF12 PHF14 PHLDB2 PIEZO1 PIKFYVE PIP5K1B PKP4 PLXNA1 PPL PPP1R12A PSIP1 PTOV1 PTPN13 PTPRG PUS7 RABGGTA RAPGEF6 RBM41 RC3H2 REEP4 REV3L RGL1 RGS19 RNF216 RPL21 RSAD1 SCAF8 SCUBE2 SDCCAG8 SEMA3B SFI1 SFPQ SGIP1 SLC35E2B SLC35F2 SLC38A12 SLC9A1 SMYD1 SNX29 SORL1 SP110 SPATA6 SPOPL SPOUT1 STAC STXBP3 SUSD4 SYNE2 TAF1A TANC2 TANK TBC1D22A TCEAL7 TCF12 TCP1 THOC2 TIAM2 TLK1 TMEM117 TNFSF12-TNFSF13 TPD52L1 TPI1 TRAF5 TRAPPC10 TRIM24 TSC1 TTC21B TYK2 UBE2E2 UBE4B UHRF2 UNC119 UPF3B USP14 USP48 VPS13A WDR5 WDR7 WRAP73 YAP1 YBX3 ZBTB34 ZBTB41 ZFYVE26 ZMYM6 ZNF528 ZNF544 ZNF609 ZNF714 ZNF83 ZP3 ZW10
Column: srep01689-s2.xls-S04_Venn_NBS_comparisions-Non-TNBC
Caption: Supplementary InformationSupplementary Files

Genes (106): ACAD9 ADGRB1 AGO3 ALAD ASNS ASXL1 ATP9B ATXN1 AURKB BOC CCNK CDCA2 CNOT6 CNTFR CPSF3 CPSF7 CROCC CTBP2 DIP2A DRC11 EEIG1 ELN EMID1 EMSY FAM117B FGD3 FHIP1A FHL3 FLCN GLMP HAGH HAUS8 HERPUD2 HGSNAT ITCH KIAA1217 KIT KNSTRN LAD1 LARGE1 LGALS7B LHPP LIMK1 LY75-CD302 MAPK11 MAPK9 MAVS ME3 MED24 MMRN1 MNMIP1 MPRIP MRE11 MRS2 MYSM1 NCAPD2 NCBP1 NLK NUBPL ODF2L PALS1 PARP2 PLK3 POLG PPP1R12B PPP3CB PTCD3 RAB3IP RASEF RASSF5 RBFOX2 RBM11 RICTOR RPLP0 RPS5 RPSA RPTOR SCAPER SEMA6C SLC6A9 SMG5 SMURF2 SNRPN STING1 STK11IP SUPT20H SUV39H2 SYTL1 TAF1C TAF1D TCERG1 TCP11L2 TCTN2 TDRD3 TESC TMEM45B TRMT1 UBN2 UEVLD ULBP2 VIRMA WIPI2 ZER1 ZNF431 ZNF562 ZSWIM7
Column: srep01689-s2.xls-S04_Venn_NBS_comparisions-HER2
Caption: Supplementary InformationSupplementary Files

Genes (37): ACOX3 AP3B1 ARHGAP17 CARMIL1 CCDC178 CCHCR1 CHD8 CRTC2 DENND6A DGKD DOCK9 DUS1L ENO1 F2RL3 FUT8 HSPA8 IGF2BP2 JAG1 LPP LRRC28 MEF2D MYO9A NMRK1 PDIA3 PGK1 PRKDC PSMD12 R3HDM4 RPS24 SH3BP2 SLC4A3 STK10 SYNE1 SZT2 TAF2 TFAP2A ZC3H7A
Column: srep01689-s2.xls-S04_Venn_NBS_comparisions-ABC
Caption: Supplementary InformationSupplementary Files

Genes (25): CCND2 CLTA COP1 CORO7 DOCK7 ERC1 GCN1 HECTD1 KIF21A LAIR1 LARP1B MAN2A2 MRE11 ORC3 PARP16 PGS1 PHLPP1 RBM19 RPS24 SEMA3E SYNE1 TM2D3 WDR19 ZMYND19 ZNF431
Column: srep01689-s2.xls-S05_TNBC_vs_Non-TNBC_spl-PABPC1
Caption: Supplementary InformationSupplementary Files

Genes (68): ACACA AHI1 ANO1 APC ASAP1 ATG4B BTRC CCDC102B CD274 CEP112 CHD3 CHD8 DNA2 DPP8 DUS1L EIF4A2 EPS15L1 FAAH2 FHL1 FMNL2 FRYL GCDH HYKK IFT54 INTS2 KANSL3 KATNIP KDR KYNU LARP1B LTBP2 MAMDC2 MRTFB MYCBP2 NAA25 NRP2 ORC3 PARP16 PDIA5 PGBD1 PHF21A PHKA2 PIK3C2G PLEKHG3 PPIP5K2 PPP1R12A RHOT2 RRAS2 SF3A3 SPEF2 SPOPL SYNE1 SYTL2 TAF2 TCAIM TCEAL7 TJP1 TM2D3 TMEM131 TPR TRMT11 TRPM4 TSR1 UPF3B VPS36 VPS8 ZC3H7A ZMYM6
Column: srep01689-s2.xls-S06_TNBC_vs_HER2_spl-PRKDC
Caption: Supplementary InformationSupplementary Files

Genes (40): AGO4 AGTPBP1 ANO1 ASH2L CCDC18 CD99L2 CHD8 CLTA CPNE8 DAPK1 DGKD DPP8 DUS1L FBXW11 FGFR2 FUOM HMGXB3 HYKK KYNU LIMK1 MTR NAA16 NFU1 PEX1 PFKFB4 PGBD1 PHLPP1 PTPN13 RNF216 RPS24 SET SYNE1 TAF2 THUMPD2 TMEM267 TRRAP VIRMA VPS8 WRN ZC3H7A
Column: srep01689-s2.xls-S07_Non_TNBC_vs_HER2-PRKDC
Caption: Supplementary InformationSupplementary Files

Genes (249): ABCC1 ABCF2 ABCG1 ADARB1 AGO4 AHI1 AKT1S1 ANKRD11 ANKS1A ANO1 APPBP2 ARHGAP17 ARHGEF16 ARHGEF18 ASAP1 ASAP3 AUH AXL B9D1 BANF1 BCAS3 BCKDK BLTP1 BMP5 BRAT1 BRF1 BTAF1 CA5B CAPN9 CARMIL1 CBLC CCDC88A CCDC88C CCHCR1 CCNT2 CCT6A CDK10 CDK8 CEP19 CGN CHD8 CLN3 CLPX COL7A1 COQ8A CORO7 CSNK1G1 CSPP1 CTDSPL2 CTTN DEDD DENND5A DENND6A DGKD DNAJC13 DOC2B DOCK8 DPP4 DROSHA DUS1L DYRK1A EEF1D EHBP1 EHMT2 EIF4A1 ELP5 ENG ENO1 EPB41L1 EPHX1 EPN2 EPS8L1 EVI5 FAM234A FTO FUT8 GCDH GCLC GCN1 GLYR1 GRAMD4 GRIPAP1 HDAC5 HDHD2 HEATR5A HELZ HEPH HSDL2 HSPA8 HSPG2 IFT54 IGF1R IGSF9 IL32 ITGA9 ITPR1 ITPR3 JADE3 JMJD7-PLA2G4B KATNIP KDM4A KIAA0513 KIF1B KIZ KMT2E LAMA2 LARP1 LARP1B LDB2 LMO7 LPCAT2 LPCAT4 LRBA LRRC28 LRRC45 LRRK2 MAGI1 MAN2A2 MAP3K2 MAPK8IP3 MED12 MED6 MEF2D MEIS2 METTL17 METTL22 MGA MGST2 MIPEP MLH1 MPDZ MRPL35 MRPL55 MS4A4A MSI2 MTOR MYCBP2 MYH10 MYO9A MYO9B NBEAL1 NBPF3 NCAPG2 NCOA6 NCOR1 NDUFS7 NELL2 NFIA NIN NMRK1 NRG2 NTRK3 P2RY10 PABPC1L PALD1 PARP16 PDIA3 PGK1 PGS1 PI4KA PICK1 PIK3C2B PLCB3 PLCG2 PLEKHA6 PLEKHG4 PMM2 POC1B POLI POM121 POT1 PPIP5K2 PRPSAP2 PSMD12 R3HDM4 RABGAP1L RAP1GAP RAVER1 RBM19 RBM47 REPS1 RHBDF1 RIPOR2 RMC1 RNPC3 ROBO1 ROGDI RPS24 RPS4X RSRC2 SEMA3E SETD4 SGSM2 SH3BP2 SLC25A38 SLC36A4 SLC37A1 SLTM SORBS2 SORCS2 SPACA9 SPAST SPTAN1 STAB1 STK10 STK39 STUB1 SYNE1 SYTL2 SZT2 TAF2 TANGO2 TARS2 TBC1D5 TCOF1 TEAD1 TEP1 TIAM1 TJP1 TM2D3 TMEM126B TMEM131 TMEM63A TNRC18 TRAPPC6B TREX2 TRIT1 TRMT1L TRPM4 TSLIG1 TSR1 TTC27 TTLL12 UBN1 UCHL3 USP28 USP32 USP4 UTP20 VMO1 VPS13D WASHC2C WWC2 ZC3H13 ZC3H7A ZCCHC2 ZDHHC13 ZFAND2B ZNF45
Column: srep01689-s2.xls-S08_NBS-TNBC_spliced_NBS_zero_i-gene_short_name
Caption: Supplementary InformationSupplementary Files

Genes (158): ABCC1 ADGRB1 AGO3 AGTPBP1 ALDH1A1 ANKRD11 ANO1 ARHGAP17 ARHGEF19 ATP10A ATP9B ATXN1 AUP1 AURKB CAPRIN2 CARMIL1 CCDC88A CCHCR1 CCNL2 CCT6A CDCA2 CEMIP2 CHD8 CNN2 CNOT6 COL7A1 CPSF3 CPSF7 CROCC DENND6A DGKD DIP2A DRC11 DUS1L EEIG1 ELN ELP5 EMID1 EMSY ENO1 ENPP2 FAM234A FCHO2 FGD3 FHL3 FIP1L1 FLCN FUT8 GCN1 GLMP HAGH HAUS8 HERPUD2 HGSNAT HSPA8 HSPG2 HTT ITCH KIAA0513 KIAA1217 KIT KIZ KNSTRN LAD1 LARGE1 LHPP LIMK1 LMO7 LRRC28 LRRK2 LY75-CD302 MAP4 MAPK11 MAPK8 MAPK9 MAVS ME3 MED12 MED24 MLLT10 MRPL35 MRS2 MS4A4A MYEF2 MYH10 MYO9A MYO9B MYSM1 NCAPD2 NCBP1 NCOR1 NLK NPHP3 NT5C2 NUBPL PACRGL PALS1 PARD3 PARP2 PDIA3 PGK1 PICK1 PLCB3 PLCG2 PLK3 POLG PPP1R12B PPP3CB PSMD12 PTCD3 RAB3IP RASEF RASSF5 RBM11 RICTOR ROBO1 RPLP0 RPS24 RPS5 RPSA RTTN SF3A3 SH3BP2 SLC37A1 SMG5 SMURF2 SPICE1 STK10 STK11IP SUPT20H SYNE1 SYTL1 SZT2 TAF1C TAF1D TAF2 TCERG1 TCP11L2 TCTN2 TDRD3 TFAP2A TM2D3 TRAPPC6B TRIT1 TRMT1 TRRAP UBN2 USP25 VIRMA VMO1 VPS13C VPS36 WASHC2C WIPI2 ZC3H7A ZER1 ZMYND19 ZNF431
Column: srep01689-s2.xls-S09_NBS-Non-TNBC_spliced_NBS_ze-gene_short_name
Caption: Supplementary InformationSupplementary Files

Genes (247): ABI2 ACCS ACTR5 AGPAT3 AGTPBP1 AHI1 ALG13 ALPK1 ANK3 ANXA9 AP3B1 APC ARHGAP17 ASAP1 AUP1 AXL BICC1 BLTP1 BMP1 BOD1L1 BRAT1 C1orf21 CAPRIN2 CARMIL1 CASP10 CCDC88C CCHCR1 CCNL2 CCNT2 CDC42BPB CELF2 CEMIP2 CEP104 CEP164 CEP78 CHD8 CLASP2 CLIP3 CNN2 COP1 COQ8B CRLF3 CTTN CYB5R4 DCAF5 DDI2 DDX60L DEF6 DENND5A DENND6A DENND6B DGKD DGUOK DHX9 DICER1 DIMT1 DLG5 DNAJC4 DOCK10 DOCK11 DOCK9 DPAGT1 DROSHA DUS1L EDEM3 EFCAB7 EIF4A1 ENO1 EPB41L1 EPB41L4B EPS8L1 ERMARD FAHD2A FCHO2 FIP1L1 FOCAD FOXJ2 FOXP1 FRA10AC1 FRYL FUT8 GLYCTK GPATCH8 HCFC2 HEXD HMGN1 HPS5 HSPA8 HTT IFT54 IKBKB INTS2 INTS3 IRAK4 ITGA9 ITPR1 ITSN2 KATNIP KCNQ5 KLHL22 KRI1 KYNU LARP1 LCORL LDLRAP1 LEF1 LIMK2 LRRC1 LRRC28 LTN1 LY6K LYRM9 MACROD1 MADD MALT1 MAP2K2 MAP4 MAP4K3 MAPK8 MARK2 MAT2A MBOAT1 MDN1 MEF2C METTL22 MGRN1 MLKL MLLT10 MPDZ MPND MRPL24 MTHFSD MYCBP2 MYEF2 MYO9A NBAS NCOA6 NCOR2 NF2 NFIB NFXL1 NMRK1 NOTCH3 NPHP3 NR4A1 NRP2 NT5C2 NVL OCRL PACRGL PACSIN3 PARD3 PATJ PDIA3 PDPR PGK1 PHACTR2 PHF12 PHF14 PIEZO1 PIP5K1B PLXNA1 PPIP5K2 PPL PRKDC PSIP1 PSMD12 PTPN13 PTPRG PUS7 RABGGTA RAPGEF6 RBM41 RC3H2 REV3L RNF14 RNF216 RPL21 RPS24 RPS4X RSAD1 RTTN SCAF8 SCUBE2 SDCCAG8 SEMA3B SF3A3 SFPQ SGIP1 SH3BP2 SIRAL2 SLC35E2B SLC35F2 SLC9A1 SNX29 SORBS2 SORL1 SP110 SPICE1 SPOPL SPOUT1 SPTAN1 STK10 SYNE1 SYNE2 SZT2 TAF1A TANC2 TANK TBC1D22A TCF12 TEP1 THOC2 TIAM2 TLK1 TMEM131 TNFSF12-TNFSF13 TPD52L1 TRAF5 TRIM24 TRMT1L TRRAP TSC1 TTC21B UBR4 UHRF2 UNC119 UPF3B USP25 USP48 VPS13A VPS13C VPS36 WDR7 WRAP73 YAP1 ZBTB41 ZC3H7A ZFYVE26 ZMYM6 ZMYND19 ZNF528 ZNF609 ZNF714 ZNF83 ZP3 ZW10
Column: srep01689-s2.xls-S10_NBS-HER2_spliced_NBS_zero_i-gene_short_name
Caption: Supplementary InformationSupplementary Files

Genes (880): AARS1 ABCA13 ABCB8 ABCC1 ABCC3 ABCC5 ABCC6 ABCD4 ABCG1 ACAA1 ACACA ACAD9 ACAN ACP6 ADARB1 ADCY1 ADD2 ADGRL1 ADHFE1 ADIPOQ AFF3 AGAP3 AGFG2 AGGF1 AGK AGO3 AGO4 AHCTF1 AHI1 AIM2 AKAP5 AKIP1 AKT1S1 ALG10 ALPK1 ALPL AMER1 ANKRD11 ANKRD13C ANKRD36 AP4B1 APC APOC1 APPBP2 AQP7 AREG ARFGEF3 ARGLU1 ARHGAP11B ARHGAP22 ARHGAP33 ARHGEF18 ARHGEF6 ARHGEF7 ASAP1 ASAP2 ASCL2 ATG4C ATP11B ATP13A3 ATRNL1 AURKB B3GALNT2 BAIAP2 BCDIN3D BHLHE40 BICC1 BIN2 BIRC6 BLTP1 BOD1L1 BRCA2 BRCC3 BRWD3 C16orf54 C1QC C1QL4 C1orf216 C3orf70 C4BPA C6orf15 CABIN1 CACHD1 CACNA1C CALHM5 CALHM6 CAMK2D CAPN5 CAPRIN2 CARMIL1 CARS1 CASP1 CASP10 CASP14 CASP2 CAVIN2 CBX7 CCDC107 CCDC138 CCDC167 CCDC178 CCDC50 CCDC88A CCDC88C CCHCR1 CCNE1 CCNT2 CCR1 CCR2 CCR4 CCR5 CCR8 CCT6A CD177 CD200R1 CD3D CD52 CD68 CD69 CD84 CD96 CD99L2 CDC27 CDC40 CDCA2 CDH19 CDHR3 CDK19 CELF2 CENPC CENPF CEP104 CEP250 CEP97 CERS4 CETN3 CFAP251 CGN CHD8 CHEK2 CHODL CHRDL1 CHST4 CITED1 CKAP2 CLCN5 CLDN5 CLEC10A CLEC12A CLEC16A CLEC18B CLEC4E CLPX CMYA5 CNBD2 CNTN3 CNTNAP2 COL22A1 COL27A1 COL4A1 COQ8B CPA4 CPAP CPLANE1 CPSF7 CSF3 CSN1S1 CST2 CSTF2 CTAG1A CTAG2 CTBP2 CTDP1 CTDSPL2 CUL1 CUL5 CUTC CWF19L1 CX3CR1 CXCL1 CXCL3 CXCL6 CXCL8 CXCL9 CXXC4 CYB5R4 CYBA CYFIP1 CYFIP2 CYP27C1 CYP2A13 CYP2S1 D2HGDH DAB2IP DAPK1 DCSTAMP DDHD1 DDI2 DELE1 DENND5A DEPDC1B DHFR DHRS12 DHX34 DIAPH3 DIP2A DIXDC1 DLK1 DLX6 DMD DMTF1 DNA2 DNAH14 DNAJB14 DNAJC13 DNMT3A DNMT3B DOCK6 DOCK7 DOCK8 DOCK9 DRC8 DROSHA DSC3 DSCC1 DTNB DTX4 DYNC2H1 DYRK1A E2F2 E2F3 ECRG4 ECSCR EDEM3 EDRF1 EEA1 EEF1D EHBP1 EHMT2 ELAPOR1 ELL ELMOD2 ELOVL6 EN1 ENO1 ENTPD6 EOMES EP400 EPGN EPHX1 EPS8L1 ERBB4 ERCC6L ERMN ESCO2 ESRRA EXD2 EXO1 EXOC2 EYA2 F2RL1 FABP7 FAM135A FAM178B FAM3C FAM78A FAM91A1 FANCB FANCD2 FARP1 FASTKD3 FBXL22 FBXO48 FBXO5 FBXW7 FCGR3A FCRL5 FFAR2 FGD4 FGFR2 FGFR4 FKBP14 FLNC FMN1 FMNL2 FMO5 FNDC7 FOCAD FRYL FTO FUT8 FXYD1 FYB1 FYN G0S2 G2E3 GABBR1 GABBR2 GAK GALNT14 GATA4 GCN1 GCNA GCOM1 GGA1 GGA2 GINS2 GNG4 GPATCH1 GPIHBP1 GPR137B GPR55 GPR65 GRAMD4 GRB14 GREB1 GREM1 GRIN2A GRIPAP1 GRK3 GRM4 GSDMC GSDME GTF2A1 GTF2IRD1 GTPBP10 GUK1 H2BC11 H2BC13 H3C7 H4C16 HAPLN1 HAS1 HEATR5A HELLS HELZ HMGN1 HMGXB3 HMGXB4 HMMR HOXB6 HOXC11 HOXC12 HSDL2 HSPG2 HTT HYCC2 IDO1 IER2 IFIT5 IFT38 IGF1R IGF2BP3 IGLL5 IGSF9 IKZF1 IL11RA IL17RE IL4I1 IL6 IMMP2L INCENP ING4 INPP5D INTU IPO11 IPO13 IQGAP3 ITCH ITGB7 ITPR1 ITPR3 ITSN2 JADE2 JADE3 JAG1 JAK2 JRK KANK4 KATNIP KCNA3 KCNJ12 KCNJ5 KDM4A KIAA0513 KIF13A KIF15 KIF20B KIF4A KIF4B KIF5C KLC2 KLF15 KLHDC4 KLHDC7A KMT2E KNL1 KRABD4 LACTB2 LAIR1 LAMA3 LARP1 LARP1B LAX1 LCLAT1 LEP LILRA2 LIX1 LMO7 LPAR5 LPP LRBA LRRC3 LRRC37B LRRC8C LRRK2 LSS LST1 LY86 LYPLAL1 LYZ MAD2L1 MAFF MAMDC2 MAOA MAP2K5 MAP3K2 MAPK15 MAPK8 MAPK9 MAST3 MBD5 MCCC1 MDFIC MDM4 ME1 MECR MED24 MED6 MEF2D MEGF10 MEGF8 MEI1 METTL14 METTL15 MFF MFSD8 MGA MLKL MMEL1 MMP11 MOB1B MOG MON2 MRC1 MRI1 MRPL20 MRPL35 MRPS10 MRS2 MRTFB MS4A4A MS4A4E MS4A8 MSH5 MSI2 MSN MTAP MTHFD1 MTMR3 MTPAP MTSS1 MUC3A MUC5AC MYBL2 MYCBP2 MYH10 MYO18A MYO1B MYO1F MYO9A MYO9B MYORG NAALADL2 NABP1 NACA2 NACC1 NBEAL1 NBPF1 NBPF3 NBPF8 NCAM2 NCAPD2 NCAPG2 NCOR2 NDUFB1 NEFM NEK2 NEK5 NFIA NFIL3 NFX1 NHP2 NINL NKX1-2 NKX2-5 NLRC3 NLRP2 NMNAT1 NOM1 NOVA1 NPAS2 NPC1 NPM1 NRK NRP2 NTRK2 NUDT3 NUP155 NUP210 NUP50 NUP93 OBSCN ODF2L ORC3 ORC4 ORM1 ORM2 OSBPL5 OTUD6B P2RY10 P2RY13 PAPSS1 PAQR8 PARP2 PARP4 PATJ PCBP2 PCCA PCDHA1 PCP4 PCSK1N PDE3B PDE4DIP PDE6B PDHB PDPK1 PDS5B PER3 PGAP1 PGK1 PGS1 PHIP PHLDA1 PHLDA2 PHLDB1 PIGM PIGP PIGX PIK3R3 PIKFYVE PIP PIP5K1C PKD1L1 PLCB2 PLCB3 PLCH1 PMP2 PNISR PNKD PNPLA6 PNRC1 POLD1 POLD3 POLR1D POP1 POU2F1 PPEF1 PPFIA1 PPFIA3 PPIG PPIL4 PPIP5K2 PPP1R12A PPP2R5B PRDM2 PREX1 PRKCA PRKDC PRORP PRPF3 PRR11 PRR14L PRR5-ARHGAP8 PRRC2C PSMA6 PTBP2 PTCD3 PTEN PTER PTN PTPN13 PTPN14 PTPN6 PTPRD PTPRO PTPRS PTPRU PTS PUM3 R3HDM4 RAB3D RABGAP1L RAD18 RAD51B RAD54B RALGAPB RANBP10 RANBP17 RAP1A RASAL3 RASD1 RASSF5 RB1CC1 RBBP4 RBBP9 RBM19 RBM26 RBM47 RELCH RERGL REV3L RGS20 RHOBTB1 RHOT1 RIMS3 RMI2 RNASE6 RNF13 RNF170 RNF185 RNF20 RNF216 RNF223 RNPC3 RORB RORC RPL18 RPL38 RPL6 RPLP1 RPS15A RPS24 RPS4X RPS6KA3 RPS6KA6 RPUSD1 RUFY4 RUNX1 S100A8 S100P SACK1D SAMD3 SAT1 SBSN SCAMP5 SCARA5 SCGB1D2 SCGB2A1 SCGB2A2 SCGB3A1 SCMH1 SCRG1 SEC14L1 SEC16A SEC16B SENP1 SENP7 SERTAD1 SESN1 SETBP1 SEZ6 SF3A3 SFPQ SGK3 SGSM2 SH3BP2 SHISA9 SHISAL1 SIGLEC12 SIGLEC8 SIM2 SIX1 SIX2 SKAP2 SKIC3 SLAMF6 SLC15A1 SLC25A20 SLC26A3 SLC27A4 SLC35E2B SLC43A2 SLC49A4 SLC6A11 SLC6A17 SLC6A2 SLITRK4 SLX4IP SMYD3 SNAI1 SNX7 SOCS3 SORCS2 SOX11 SOX17 SP110 SP140 SPAST SPC24 SPC25 SPG11 SPHK2 SPINK8 SPN SPOPL SPSB4 SPTAN1 SRC SRP9 SRPK2 ST3GAL1 STAB1 STC1 STING1 STK10 STK11IP STX17 STX7 SYMPK SYNDIG1 SYNE1 SYT13 TACSTD2 TADA2A TAF11 TAF2 TANC1 TANC2 TASL TAT TATDN1 TBC1D7 TBCD TBCE TBXAS1 TCEA2 TCF3 TEP1 TESC TFAP2A TFF1 TFPI TGFBRAP1 TGM1 THBD THEMIS2 THNSL1 THSD4 TIAM1 TICAM1 TJP1 TLK2 TLR6 TLR7 TLR8 TLX1 TMA7 TMC8 TMEM139 TMEM161B TMEM184C TMEM59L TMEM63A TMEM65 TMEM67 TMEM92 TMPRSS6 TNFRSF17 TNFSF12 TOR2A TPCN1 TPR TRAF5 TRAPPC10 TRAPPC2 TRAPPC6B TRAPPC9 TRIM66 TRMT13 TRMT1L TROAP TRPV1 TSPAN7 TTC22 TTC3 TWF1 U2AF1 UBA3 UBA6 UBE2T UBN1 UBQLN4 UBR4 UCHL5 UHMK1 UHRF2 UPF3B UPP1 UQCC2 USP4 USP48 UTP20 UTRN VARS2 VAX2 VEGFD VIRMA VOPP1 VPS11 VPS13C VPS13D VPS39 VPS8 VRK1 VSTM2L WBP2NL WDFY3 WDFY4 WFDC2 WNK2 WNK4 WRN WWC3 WWP2 XPO7 YBX3 ZBED8 ZBTB3 ZC2HC1A ZC3H12D ZC3H7B ZDHHC13 ZDHHC7 ZEB2 ZFC3H1 ZFP2 ZFP30 ZFYVE26 ZIC1 ZMYM3 ZNF285 ZNF346 ZNF480 ZNF493 ZNF501 ZNF549 ZNF561 ZNF562 ZNF572 ZNF658 ZNF696 ZNF704 ZNF714 ZNF76 ZNF780A ZNF780B ZNF98 ZZEF1 ZZZ3
Column: srep01689-s2.xls-S16_NBS-TNBC_tss-gene
Caption: Supplementary InformationSupplementary Files

Genes (677): AARS1 ABCC1 ABCG1 ABLIM1 ACACA ACAD9 ACCS ACP6 ADAM28 ADAMTS6 ADAMTS8 ADAMTSL4 ADGRD2 ADGRG2 ADIPOQ ADORA2B AEN AFF3 AGAP3 AGGF1 AGO3 AGO4 AHCTF1 AHNAK2 AIF1L AKAP5 AKIP1 ALDH1A1 ALG10 ALG5 ALS2CL ANKRD11 ANLN ANO1 AP3B1 AP3M2 APOC2 APPBP2 AREG ARFGEF3 ARHGAP17 ARHGAP27 ARHGAP40 ARHGEF19 ARHGEF7 ARID5B ARMC9 ARRDC2 ASCL1 ASXL1 ATG2A ATP13A1 ATP2A3 ATP5MK ATRNL1 ATXN1 AVPR1A B3GALNT2 B4GALNT4 BABAM2 BCDIN3D BCHE BCL11B BDP1 BIRC5 BIRC6 BMAL1 BOC BOD1L1 BPIFB2 BRINP2 BRWD3 C16orf54 C1GALT1C1 C2CD4A C3orf70 C4BPA CA6 CABIN1 CAMK2D CAPN11 CAPZA2 CAVIN2 CCDC107 CCDC178 CCDC88A CCDC91 CCDC93 CCL14 CCL3L1 CCNK CCR1 CCR2 CCR4 CCR5 CCT6A CD177 CD1C CD200R1 CDK13 CDK19 CDK8 CDKN1C CEACAM1 CEBPA CELSR2 CEMIP2 CENPF CEP78 CETN3 CGA CHD8 CHGB CHST10 CIDEC CITED1 CLDN8 CLEC18B CLEC1A CLEC3A CLIC4 CLIP3 CLSTN2 CLTC CNN2 CNOT6 CNTN3 CNTNAP2 COL2A1 COL4A5 COMMD10 COP1 CPAMD8 CPSF7 CRISP3 CRTC2 CSF3 CSN1S1 CST2 CST5 CTAG2 CTBP2 CTDP1 CUL5 CUX2 CWF19L1 CX3CL1 CX3CR1 CXCL13 CXCL3 CXCL5 CXCL6 CXXC4 CYP4B1 DAB1 DAPK1 DCAF17 DCBLD2 DCP2 DDC DDI2 DDX60 DEFB1 DELE1 DENND5A DENND6A DEPDC1 DGKA DHRS2 DIP2A DIPK1A DLK1 DMD DMTF1 DNAAF8 DNAH14 DNAJB14 DNASE1L3 DNMT3A DOCK4 DOCK8 DQX1 DTX4 ECEL1 ECPAS ECRG4 EEIG1 EGF EIF1B EIF5B ELAPOR1 ELL2 ELMO1 ELMOD2 ENO1 ENPP2 ENTPD2 EPAS1 EPGN EPOP EPSTI1 ERCC6L ERP44 ESCO2 ESRRA EXD2 EXOC2 F2RL1 F2RL3 FAM107A FAM135A FAM169A FAM3C FAXDC2 FBXL7 FBXW7 FCHO2 FCRLB FGD4 FGFR2 FGG FHIP1A FHIT FIP1L1 FKBP14 FOLR1 FRAT1 FUT8 FXYD1 GABBR1 GALNT5 GATA4 GCN1 GDAP1 GJB3 GLRX5 GOLGA3 GPIHBP1 GPR26 GPR3 GPR4 GRAMD4 GREM1 GRPR GSDMB GSE1 GSTM1 GUK1 H2BC13 H3C7 H4C16 HAPLN1 HCAR2 HEMK1 HERPUD2 HGSNAT HIP1 HMGXB3 HOXB9 HOXC10 HOXC12 HOXD1 HPSE2 HSD17B6 HSPB1 HSPBP1 HSPG2 HTT IER2 IKZF1 IKZF3 IL11RA IL17B IL17RE IL33R IL6 IMMP2L ING4 INSM1 INTU IPO13 ITCH ITGAM ITGB3BP JAG1 KATNB1 KCNC1 KCND2 KCNH2 KCNJ5 KIAA0586 KIAA1217 KIF13A KIF14 KIF4B KIT KLF9 KLHDC7A KLHL11 KLHL17 KLRG2 KRT19 LACTB2 LAD1 LAG3 LAIR1 LALBA LARGE1 LARP1 LARP1B LARP4 LEP LFNG LILRA2 LIMK2 LPAR5 LPP MAD2L1 MAFF MAP2K5 MAP3K6 MAP3K7 MAP3K8 MAP4 MAPK8 MAPK9 MAT2A MBD5 MCTP2 MDM4 MEF2D METTL14 METTL15 METTL27 MFN1 MKI67 MLLT10 MMP10 MORF4L1 MPPE1 MRE11 MRI1 MRPL20 MRPL35 MRS2 MS4A4A MS4A4E MSN MTAP MTMR11 MTX2 MUCL1 MYCBP2 MYEF2 MYO18A MYO1B MYO9B MYSM1 NAA16 NACA2 NBEAL2 NCAPD2 NCBP1 NCOR2 NDP NEDD4L NEFM NFIL3 NGFR NINL NLK NLRP2 NOD2 NOM1 NPC2 NPHP3 NSMCE1 NTMT1 NTRK2 NUDT3 NUP153 ODF2L OPRPN ORC3 ORM1 OSGIN1 OSR1 P2RY13 P3H3 PADI2 PAPSS1 PAQR6 PARD3 PARP2 PARP3 PARP4 PCBP2 PCGF5 PCLO PDCD10 PDE2A PDE4DIP PDHB PDIA3 PENK PEX1 PGAP1 PGK1 PGS1 PHF21B PHIP PHLDA1 PHLDA2 PHLDB2 PI3 PICK1 PIGM PIGN PIK3R3 PIKFYVE PLCB2 PLCB4 PLEKHM3 PLK3 PLOD3 PLXNA3 PNRC1 POLD3 POLI POLR1D PPIL4 PPL PPP3CC PRADC1 PRDM2 PRDX3 PRKACA PRKDC PROM1 PROSER2 PRR14L PSMA6 PSMD5 PSMG1 PTBP2 PTCD3 PTEN PTPN13 PTPN2 PTPN23 PTPRE PTPRO PTPRS PTX3 PUM3 PVALB PYDC1 QKI QRICH1 R3HDM2 RAB3D RALGAPB RANBP10 RASD1 RASEF RASIP1 RASSF5 RBFOX2 RBM17 RBM25 RBM26 RBM47 RBP1 RCC1 RCL1 RELN RENBP RERE RFX1 RHOT1 RIMKLA RNASE7 RNF13 RNF170 RNF20 RNF216 ROPN1 ROPN1B RPL18 RPL19 RPL38 RPL5 RPLP1 RPS10 RPS13 RPS15A RPS24 RPUSD1 RRAD RSRC2 RUNX1 SAP18 SAT1 SCAF1 SCAMP5 SCARA5 SCG3 SCGB1D2 SCGB3A1 SCMH1 SDS SEC14L1 SEMA6A SENP7 SERGEF SERTAD1 SESN1 SEZ6 SFN SGCG SGK3 SGMS1 SH2B2 SH3GL2 SHANK3 SHISA9 SHISAL1 SIGLEC8 SIGLEC9 SIX1 SIX2 SKIC3 SLC10A6 SLC24A2 SLC26A3 SLC27A2 SLC29A3 SLC49A4 SLC9A1 SLC9A2 SLITRK6 SLPI SMG5 SMG8 SMURF2 SMYD1 SMYD3 SNAI1 SNRPN SOCS1 SOCS3 SOX17 SPACDR SPC24 SPIN1 SPN SPRY4 SRARP SRC SRGAP1 ST3GAL1 STAC2 STC1 STING1 STK10 STX7 SUV39H2 SYNDIG1 SYT13 SYT17 SYTL1 TACSTD2 TAF1D TASL TATDN1 TBC1D16 TBCE TBCK TBXAS1 TCF4 TCF7L1 TCP11L2 TDRD3 TEAD1 TENM2 TENT5B TESC TFAP2A TGM1 THBD THEMIS2 TIAM2 TICAM1 TJP1 TK1 TLR6 TLR7 TLR8 TM2D2 TMEM161B TMEM203 TMEM245 TMEM8B TMOD1 TMPRSS11E TNRC18 TOX2 TPCN1 TPR TRAPPC10 TRAPPC6B TRARG1 TRIM29 TRIM66 TRIP11 TRMT2B TRRAP TSC2 TSLP TSPAN7 TWF1 UBA3 UBN2 UHMK1 ULBP2 UPP1 USP25 USP3 USP54 VASN VEGFD VIRMA VOPP1 VPS13C VPS39 VPS8 WDR19 WDR91 WIF1 WNK2 YBX3 ZBED8 ZBTB3 ZC2HC1A ZC3H13 ZC3H18 ZC3H6 ZCCHC4 ZFAND4 ZFAND6 ZFC3H1 ZFP14 ZFP3 ZFP36L1 ZNF174 ZNF185 ZNF317 ZNF320 ZNF383 ZNF45 ZNF468 ZNF480 ZNF493 ZNF503 ZNF528 ZNF572 ZNF624 ZNF678 ZNF714 ZNF780A ZNF780B ZNF81 ZNF835 ZNF852 ZNF98 ZRSR2 ZZZ3
Column: srep01689-s2.xls-S17_NBS-Non-TNBC_tss-gene
Caption: Supplementary InformationSupplementary Files

Paper: PMC3631769 (part 1 of 12)
